Paper: PMC12614168
Gene lists read by software from the paper's tables and supplementary files (Rummagene). Names were converted to human gene symbols, whatever the organism studied; row order is not kept.

Column: jcb_202503070_tables2.xlsx-Sheet1-Gene
Genes (5): CDH1, CDH3, CTNND1, MYH10, MYH9
